Paper: PMC3875900
Gene lists read by software from the paper's tables and supplementary files (Rummagene). Names were converted to human gene symbols, whatever the organism studied; row order is not kept.

Column: 2043-9113-3-21.pdf-3-Ion_channel_Gene_name
Genes (26): AQP2, AQP5, ATP1A3, ATP1A4, CLCN3, CLCN6, CLCN7, CLIC1, CLIC2, CLIC6, KCNAB1, KCNB1, KCNE1, KCNE3, KCNE4, KCNG1, KCNJ12, KCNJ14, KCNJ2, KCNJ8, KCNK1, KCNK13, KCNK15, KCNK3, KCNK4, KCNK7

Column: 2043-9113-3-21.pdf-4-GRIN3A
Genes (37): HCN2, HEPH, IGFBP7, ITGAV, KCNA5, KCNB2, KCND2, KCND3, KCNJ13, KCNJ8, KCNMB4, KCNQ1, KCNS3, LDLR, MAL, NRXN3, ORAI1, PDPN, PKD2, RAMP1, RBP1, RBP4, REEP5, SCARB1, SCN4B, SCN8A, SERINC1, SLC12A4, SLC12A7, SLC13A3, SLC13A4, SLC16A2, SLC16A3, SLC16A6, SLC19A2, SLC1A3, SLC1A4

Column: 2043-9113-3-21.pdf-4-SLC26A7
Genes (37): NHERF1, SLC27A1, SLC29A4, SLC2A1, SLC2A4, SLC31A2, SLC35G1, SLC38A1, SLC38A2, SLC38A9, SLC39A14, SLC39A8, SLC3A2, SLC40A1, SLC43A3, SLC45A2, SLC4A4, SLC5A6, SLC6A13, SLC6A15, SLC6A20, SLC7A5, SLC7A7, SLC7A8, SLC9A6, SORL1, STXBP3, SV2B, SYPL1, SYT13, TF, TM9SF2, TNFAIP1, TPCN1, TRAK2, TRPM1, TRPM3

Column: 2043-9113-3-21-S2.xlsx-Sheet1-Symbol
Caption: we assumed that at least these genes are of biological importance for the (N)PE [1**2**]  Additional file 2: Table S2Total Transport sub-dataset  Click here for file
Genes (758): A2M, ABCA1, ABCA4, ABCA5, ABCA7, ABCB1, ABCC1, ABCC5, ABCC9, ABCG2, ABI3BP, ACKR3, ACTR3, ADAM28, ADAMTS5, ADCY2, ADCY7, ADCY9, ADGRA2, ADGRA3, ADGRL2, ADGRV1, ADIPOR1, ADIPOR2, ADM, ADRA2A, ADTRP, AGT, ALPG, AMFR, AMOTL2, AMPH, ANK3, ANKRD36B, ANO2, ANO6, ANOS1, ANTXR1, ANXA2, ANXA4, ANXA5, ANXA7, AOC3, APCDD1, APH1B, APLP2, APMAP, APOE, APOO, APP, AQP1, AQP11, ARHGEF26, ARL8B, ARMC2, ARRDC3, ATP13A1, ATP13A3, ATP1A1, ATP1A2, ATP1B1, ATP1B2, ATP1B3, ATP2B3, ATP2B4, ATP9A, ATRN, AUTS2, AXL, B2M, BAMBI, BCAM, BEST1, BEX3, BMP7, BST2, BTC, C1QB, C1QTNF5, C1QTNF6, C1R, C1S, C3, CA14, CA4, CACNA1C, CADM1, CADPS, CALCA, CAPRIN1, CASK, CAV1, CCBE1, CCDC102B, CCDC47, CCDC85C, CCL2, CCL28, CCN1, CCN2, CCR5, CD163, CD164, CD2, CD200, CD302, CD34, CD4, CD48, CD53, CD63, CD69, CD81, CD9, CD99, CD99L2, CDC42SE2, CDH11, CDH13, CDH22, CDH23, CDH6, CELSR1, CELSR2, CETP, CFB, CFD, CFI, CGNL1, CHI3L1, CHID1, CHRDL1, CIAO2A, CLCN6, CLDN23, CLDN7, CLDND1, CLEC2B, CLEC2D, CLEC3B, CLIC4, CLIC6, CLNS1A, CLRN1, CLSTN1, CLTA, CLTC, CLTRN, CLU, CMTM3, CMTM6, CNGB3, CNIH1, CNIH4, CNKSR3, CNNM4, CNPY2, CNTN1, COBLL1, COL15A1, COL16A1, COL18A1, COL1A2, COL4A2, COL4A5, COL4A6, COL6A1, COL8A1, COL8A2, COL9A3, COLEC12, COMP, CP, CPA6, CPAMD8, CPD, CPE, CPEB4, CPNE5, CPQ, CPXM2, CSF1R, CST3, CTNNA1, CTNNA2, CTNNAL1, CTNND2, CX3CL1, CXCL14, CXCR4, CYRIB, CYTL1, DCBLD2, DCN, DDR1, DEGS1, DENND1A, DGCR2, DIAPH1, DIRAS1, DKK3, DLG2, DMD, DNAH3, DOCK4, DRD4, DSP, DST, DUOX1, ECRG4, EDNRA, EDNRB, EFEMP1, EFNA1, EGF, EGFR, EMC7, EMCN, EMILIN2, EMILIN3, EMP1, EMP2, ENAH, ENDOD1, ENOX1, ENPP2, ENPP5, ENTPD1, EPB41L2, EPCAM, ERBIN, ESAM, EVA1A, EXOC7, F10, F13A1, F5, FADS1, FADS2, FAM174A, FAM20B, FBLIM1, FBLN1, FBN1, FBRS, FBXO21, FCGR2A, FCGRT, FGF3, FGFBP2, FGFR1, FGFR2, FGFR3, FMOD, FOCAD, FOLR1, FRZB, FST, FSTL1, FUCA2, FXYD6, FZD1, FZD10, FZD4, FZD7, GABRR1, GARRE1, GDF11, GEM, GGT6, GJA1, GJA4, GNA11, GNA13, GNA14, GNAS, GNAZ, GNB1, GNG10, GNG11, GNG2, GNG5, GNGT1, GPER1, GPI, GPIHBP1, GPM6A, GPM6B, GPNMB, GPR107, GPR137B, GPR37, GPR4, GPRC5A, GPRC5C, GPX3, GRIN2C, GRIN3A, GRK5, GRM1, GRM5, GRM8, GRN, GRP, GSN, HAVCR2, HCN2, HEPH, HIGD1A, HLA-A, HLA-B, HLA-C, HLA-DOA, HLA-DPA1, HLA-DPB1, HLA-DQB1, HLA-DRA, HLA-DRB4, HLA-DRB5, HLA-E, HLA-F, HLA-G, HOMER1, HOMER3, HS6ST1, HS6ST2, HTR2C, HTRA1, IFITM1, IFITM2, IFITM3, IFNGR1, IFT25, IGDCC4, IGF1, IGF1R, IGF2, IGF2R, IGFBP2, IGFBP3, IGFBP4, IGFBP5, IGFBP6, IGFBP7, IGSF21, IK, IL11RA, IL13RA1, IL17D, IL27RA, IL33, IL4R, IL6, IL6ST, ILDR1, ISLR, ITFG1, ITGA6, ITGA7, ITGAM, ITGAV, ITGAX, ITGB1, ITGB1BP1, ITGB5, ITGB7, ITGB8, ITM2A, ITM2B, ITPRID2, ITPRIP, JCAD, JTB, KATNIP, KAZALD1, KCNA5, KCND3, KCNJ13, KCNJ8, KCNMB4, KCNQ1, KCNS3, KDSR, KIAA0232, KITLG, KLRB1, KRTCAP2, LAMA4, LAMB1, LAMB2, LAMC1, LAMP1, LAMP2, LAMTOR1, LAYN, LDLR, LEPROT, LEPROTL1, LETMD1, LGALS1, LGALS3, LGI1, LGR4, LINGO1, LOXL1, LPAR3, LRIG1, LRP10, LRP8, LRPAP1, LRRC4C, LRRC8A, LRRN2, LRRTM2, LTBP1, LTBP2, LYPD1, MAEA, MAGED1, MAGT1, MAL, MALSU1, MAMDC2, MANF, MARCKS, MBP, MCAM, MDK, MED12L, MERTK, MEST, MET, MFAP4, MGLL, MGP, MIF, MIMS2, MLANA, MLEC, MMD, MMP15, MPC2, MPDZ, MPP1, MPP3, MPZL1, MSN, NAMPT, NCEH1, NCKAP1, NCSTN, NEBL, NECTIN1, NECTIN3, NELL2, NENF, NEO1, NEXN, NHERF1, NID2, NKTR, NMUR1, NOTCH2, NPC2, NPDC1, NPTX1, NRXN3, NT5E, NTF3, NTNG2, NTRK3, OGFR, OPTC, ORAI1, P2RY6, PAG1, PAM, PAPLN, PARM1, PCDH8, PCDH9, PCDHA11, PCDHB10, PCDHB11, PCDHB14, PCDHB15, PCDHB16, PCDHB4, PCDHB5, PCSK5, PDCD1, PDE6A, PDGFC, PDGFRB, PDGFRL, PDZD11, PDZD2, PDZK1IP1, PDZRN3, PERP, PIGP, PIGY, PKP4, PLA2G5, PLA2G7, PLAT, PLBD1, PLPP1, PLPP3, PLSCR1, PLSCR4, PLVAP, PLXNB2, PLXND1, PMEL, PMEPA1, PMP22, PNN, PODXL, PON2, PPFIA1, PPIL1, PPP1R16A, PPP3CB, PRAP1, PRELP, PRG4, PRNP, PROK2, PROS1, PRPH, PRPSAP1, PRSS23, PRSS35, PRXL2A, PSAP, PSEN1, PSMG1, PTCH1, PTN, PTP4A2, PTPRC, PTPRF, PTPRG, PTPRK, PTPRM, RAB13, RAC1, RAMP1, RAPH1, RARRES1, RARRES2, RASSF8, RBP1, RBP4, REEP5, RFTN1, RGR, RGS1, RGS5, RHOC, RHOH, RHOQ, RNASE1, RNF114, ROBO1, ROR1, RS1, RTL8C, S1PR1, SAA1, SASH1, SAT2, SCARB1, SCG5, SCGB1D1, SCN4B, SCN8A, SCRG1, SDC2, SDCBP, SDF2, SELENOP, SEMA3B, SEMA3C, SEMA4C, SEMA6D, SERINC1, SERPINA3, SERPINF1, SERPING1, SFRP1, SFRP2, SFRP4, SH3BGRL2, SH3D19, SH3GL2, SIGLEC1, SLAMF8, SLC12A4, SLC12A7, SLC13A3, SLC13A4, SLC16A2, SLC16A3, SLC16A6, SLC19A2, SLC1A3, SLC1A4, SLC1A7, SLC20A1, SLC20A2, SLC22A4, SLC22A5, SLC23A2, SLC24A3, SLC26A7, SLC27A1, SLC29A4, SLC2A1, SLC2A4, SLC31A2, SLC35G1, SLC38A1, SLC38A2, SLC38A9, SLC39A14, SLC39A8, SLC3A2, SLC40A1, SLC43A3, SLC45A2, SLC4A2, SLC4A4, SLC5A6, SLC6A13, SLC6A15, SLC6A20, SLC7A5, SLC7A7, SLC7A8, SLC9A6, SLIT3, SLMAP, SMDT1, SMOC1, SMOC2, SNN, SNTA1, SOD3, SORBS1, SORBS2, SORL1, SORT1, SOSTDC1, SPAG9, SPARC, SPARCL1, SPG21, SPINT2, SPOCK1, SPON1, SPOP, SPPL2A, SPTBN5, SRGN, SSPN, SSTR2, STOM, STRA6, STRAP, STT3A, STXBP3, SV2B, SVIL, SYNGR2, SYPL1, SYT13, TANC1, TBC1D14, TBC1D9, TCTN3, TECR, TEK, TF, TFPI2, TGDS, TGFB2, TGFB3, TGFBI, TGFBR2, THBD, THBS4, THY1, TIMP1, TIMP2, TIMP3, TLL1, TLR3, TLR4, TM2D1, TM6SF1, TM7SF3, TM9SF2, TMEFF2, TMEM131, TMEM14C, TMEM158, TMEM165, TMEM255A, TMEM50A, TMEM50B, TMEM59, TMEM9B, TNFAIP1, TNFRSF14, TNFRSF19, TPCN1, TRAK2, TRIP6, TRPM1, TRPM3, TSPAN3, TSPAN4, TSPAN5, TSPAN9, TTC9, TTLL3, TTLL7, TTR, TUSC3, TXNDC16, TYROBP, UQCC3, USP48, USP53, USP9X, UTRN, VAMP3, VAMP8, VAPA, VASN, VAT1, VCL, VEGFA, VEGFB, VEGFC, VMP1, VTI1B, VTN, VWA1, VWF, WDR1, WDR83OS, WFDC1, WIF1, WNT2B, ZFYVE27

Column: 2043-9113-3-21-S1.xlsx-Sheet1-Molecule_Name
Caption: listed all the gene expression information of these ion-channel coding genes in Additional file **1**  Additional file 1: Table S1Total human CBE gene expression profile for AH production  Click here for file
Genes (170): AQP1, AQP10, AQP11, AQP12A, AQP2, AQP3, AQP4, AQP5, AQP6, AQP7, AQP8, AQP9, ATP1A1, ATP1A2, ATP1A3, ATP1A4, ATP1B1, ATP1B2, ATP1B3, ATP1B4, CLCN1, CLCN2, CLCN3, CLCN4, CLCN5, CLCN6, CLCN7, CLCNKA, CLCNKB, CLIC1, CLIC2, CLIC3, CLIC4, CLIC5, CLIC6, GJA1, GJA10, GJA3, GJA4, GJA5, GJA8, GJB1, GJB2, GJB3, GJB4, GJB5, GJB6, GJB7, GJC1, GJC2, GJE1, KCNA1, KCNA10, KCNA2, KCNA3, KCNA4, KCNA5, KCNA6, KCNA7, KCNAB1, KCNAB2, KCNAB3, KCNB1, KCNB2, KCNC1, KCNC2, KCNC3, KCNC4, KCND1, KCND2, KCND3, KCNE1, KCNE2, KCNE3, KCNE4, KCNF1, KCNG1, KCNG2, KCNG3, KCNG4, KCNH1, KCNH2, KCNH3, KCNH4, KCNH5, KCNH6, KCNH7, KCNH8, KCNJ1, KCNJ10, KCNJ11, KCNJ12, KCNJ13, KCNJ14, KCNJ15, KCNJ16, KCNJ2, KCNJ3, KCNJ4, KCNJ5, KCNJ6, KCNJ8, KCNJ9, KCNK1, KCNK10, KCNK12, KCNK13, KCNK15, KCNK16, KCNK17, KCNK18, KCNK2, KCNK3, KCNK4, KCNK5, KCNK6, KCNK7, KCNK9, KCNN1, KCNN2, KCNN3, KCNN4, KCNQ1, KCNQ2, KCNQ3, KCNQ4, KCNQ5, KCNS1, KCNS2, KCNS3, KCNT1, KCNT2, KCNU1, KCNV1, KCNV2, SCN10A, SCN11A, SCN1A, SCN1B, SCN2A, SCN2B, SCN3A, SCN3B, SCN4A, SCN4B, SCN5A, SCN7A, SCN8A, SCN9A, SLC12A1, SLC12A2, SLC12A3, SLC4A1, SLC4A10, SLC4A2, SLC4A3, SLC4A4, SLC4A5, SLC4A7, SLC4A8, SLC4A9, SLC9A1, SLC9A2, SLC9A3, SLC9A4, SLC9A5, SLC9A6, SLC9A7, SLC9A8, SLC9A9
